Gene lists read by software from the paper's tables and supplementary files (Rummagene). Names were converted to human gene symbols, whatever the organism studied; row order is not kept.

Genes (15): HLA-DPB1 FOXA2 SLC26A4 ADAMTSL2 LEP PLCB2 DLX5 ONECUT2 HLX PDE4B BPHL HAPLN1 ALOX5 MYO1F PIK3R5
Column: ol-15-06-8491.nxml--Gene
Caption: miRNA-gene pairs, of which the targeted genes had well-defined genetic locations, are presented in **Table VI**  The 32 microRNA-gene pairs, the target genes of which were negatively regulated by corresponding differentially expressed miRNA and differentially methylated sites, and had well-defined genetic locationsHAPLN1SLC26A4BPHLDLX5ALOX5LEPPLCB2PDE4BPIK3R5FOXA2HLXONECUT2HLA-DPB1ADAMTSL2MYO1F

Paper: PMC5950538
